Source: Rummagene, which extracts columns of genes from supplementary tables. Genes are given as human symbols even where the study used another organism, and not in the table's order.

Genes (641): SHCBP1, TESC, CLEC4A, QPRT, NUDT11, TST, SERINC5, NEK3, KIF14, CSF2RA, AKT3, PTPRD, GALNT3, SLCO4C1, SPRY1, TCF7L2, IFI44, SLC7A5, MYO1B, H2BC5, ITGB7, NFKBIZ, HCST, MERTK, SLC25A1, FOXP1, H3C10, PROM1, PPIB, REEP4, CLSPN, PRKACB, CYLD, ANXA3, HASPIN, HEMGN, KMT2A, H4C1, KLHL24, KPNA2, PRKG2, NKG7, NCAPG, CD38, ZNF888, ZDHHC15, KLF2, DPPA4, KIT, UQCR10, SKA1, TSPAN2, WDR76, POLI, RUNX3, RAPGEF2, PLXNC1, MBNL2, OR2AK2, ROMO1, TUBB4B, TYROBP, ZNF69, CCNF, HMGCR, PDZD8, HGF, CEACAM4, ASGR2, IKZF2, ANGPT1, GPT2, PLK4, TOP2A, KLHL6, EPX, EREG, TCP11L2, CD1C, H2AC14, TARBP1, TPX2, HTR1F, SRSF5, H4C8, KRABD2, ABCC1, KIF2C, H2AC21, ITGAL, MS4A2, CAVIN2, ASF1B, C19orf53, ARRDC3, LGALS1, CLEC10A, ITGA4, EMP1, CHMP1B, MYCT1, KIF15, H3-3B, ABO, H2BC14, ALOX5AP, TNFSF4, H2AC15, ATP5F1D, FCGR1A, CENPN, FAM117A, E2F8, DDX60, TRIM23, JUN, ELOVL7, ZMAT1, PIP5K1B, FLT3, ACAT2, GPCPD1, H3C11, PKD2, TBC1D32, LY86, DLGAP5, GPR171, ZNF154, IL1B, SPC25, DUSP1, CEP126, GPR82, RAD51, NDUFA6, BCL2L12, SAMHD1, TET1, NEK2, SLC7A11, PLP2, SELL, HSPA4L, KIF23, GAS6, POLQ, CCNB1, GINS2, MVD, SPRY4, LAT, OR2L8, FAXDC2, MS4A6A, MOB3A, TC2N, DEPTOR, DTYMK, ZNF280D, ZNF439, VCAN, RAB33A, ASAP2, ABCB1, PBX1, TRAPPC5, H2BC17, GAS2L3, TMEM63A, DIAPH3, CENPE, OR2L5, EBP, HES1, ZBED6, ABI3, RASGEF1B, RSRP1, MBOAT2, TUBB1, INPP4B, SPAG5, SLC15A2, MN1, GOLGA8Q, AMPD3, STAC, CCNB2, MSI2, MACF1, IRF8, KANSL1L, NAPA, NOTCH2, DACH1, ASPM, ARAP2, WDR49, GPR85, BNIP3, CIP2A, ENTREP3, H3C13, LSS, MYCN, PRTG, MMRN1, ALOX12, TFDP2, SPDYA, TNF, CST3, ZBTB16, H3C2, PRC1, NCAPG2, FOSB, SERPINF1, RNASE6, CCNL1, LOXL1, CD68, NUSAP1, E2F7, TRIP13, SENP7, NBEA, ATF3, ADGRE1, ZKSCAN1, RPL29, PLXDC2, NTAN1, NPIPB11, RNASEL, SLC25A10, ANLN, FDPS, ATP8A1, TRANK1, RGS2, PRDX5, CKAP2L, NCAPH, KLHDC1, EME1, FASN, TP53INP1, FAM111B, OIP5, IL6R, KMO, CTSD, ZNF554, PCMTD1, NAIP, H2AC6, SLC26A6, MMP2, TXNIP, CDC25C, GLIPR2, ATP5MC1, ADGRG1, RNASE2, CISH, H4C3, SMARCA2, PRTN3, SLC10A5, SDC4, MED12L, ABHD17C, SULT1C4, KIF11, KLRG1, PAIP2B, CP, FOXM1, FOS, POLR2J, HSBP1L1, GUCY1B1, HOOK1, TNRC6C, SLC35D2, HAVCR2, GIMAP4, CDK6, KIF13A, MYH10, CACHD1, ABLIM1, KNL1, ZNF836, MAD2L1, ETS1, RAD54L, AASS, TK1, PKM, CLEC9A, TLR3, MPEG1, KLF12, KIF20A, RGL1, MCL1, HEATR5B, ACSL3, TMEM97, ACTR3C, ARHGEF12, CNST, PDGFD, MLLT3, CORO1A, GBP4, CDC25B, GTSE1, DPP4, NSMF, PXK, CLC, PLPP1, NDC80, CCDC175, ATXN7L3B, CXCR3, LOC400499, TSPYL2, SPC24, CTSO, YTHDC1, SCN3A, MMAB, ADGRG6, CENPI, PRKCD, PLAG1, APOO, CDKN3, PRKCA, TMEM263, BRWD1, AHNAK, PSAT1, S100B, RAD51AP1, NIBAN1, UTRN, NR1D2, ZKSCAN7, RIGI, ZNF727, RRM2, OTUD1, GUCY1A1, SCAMP5, MASTL, CENPW, DUSP19, ESPL1, ZNF594, NBPF1, PLK1, HMGCS1, NPR3, ZNF385A, CDC6, COX8A, KIF20B, TYMS, HJURP, BIRC5, GPR65, SESN3, MBTD1, OGT, PLOD1, PCLAF, SKA3, IER2, MCM10, NUF2, CDT1, CAMK1D, MSMO1, NCR3LG1, APOL6, IFI30, CYP2S1, GIMAP7, RBPMS, ME1, EPSTI1, JCHAIN, FGD5, ALG3, AURKB, DCXR, CDCA3, ZNF521, FCER1G, CST7, TANC2, TMOD2, CALCRL, UBL5, IL13RA1, TEC, CACNB2, MTURN, ECT2, TIMM10, IL21R, DNAJC5B, IL12RB2, PEA15, ZDBF2, PIK3R5, HLF, CDK17, MRC1, CCNE1, TAS2R31, H4C2, MPO, ME3, STK38, FKBP2, H4C4, PNRC1, NFKBIA, ALDOC, IQGAP3, XAF1, H3C7, MKI67, BTG2, TMEM65, METTL26, DHCR24, ZBTB20, RNASE3, AURKA, CD69, IGFBP7, BUB1, SPTA1, DHCR7, YIF1B, SLC1A4, TLCD5, TNKS, ERG, H2BC15, TFPI, NEIL3, STAB1, ADGRG3, TTK, CDCA8, P2RY14, IGFLR1, MEIS1, IFIT3, ZNF558, JMY, ACSM3, PREX2, ZNF844, MND1, H3C1, H4C13, MCM8, NCF2, ETHE1, TIFAB, ZEB2, APCDD1, TXK, NKAIN2, PSMB3, MYBL2, ZNF429, CCNA2, KIFC1, ARHGAP11A, MPP7, ZNF763, MYDGF, FAM124B, WSB2, TESPA1, GRN, CEP55, KDM5B, CALCOCO2, EXO1, PTP4A3, CD180, YPEL2, SCD, CD24, ITGA9, PLCB4, SOX4, ERG28, SLC25A19, UBE2T, H2BC9, PBXIP1, H1-5, ATP6V1F, OSTF1, CILK1, LGMN, TIMP1, SLC25A27, MECOM, CDCA2, CITED4, CYSLTR2, CENPF, MPPED2, MELK, KIF4A, ABCA13, GBP2, CSF1R, SGO1, ZFP62, NRIP1, MOB3B, NETO2, SLC16A3, COMMD4, OTULINL, AGPAT2, SMAGP, KCNA3, ACY3, INSIG1, ACLY, H2AX, SLC40A1, LPAR3, H2BC21, PLD4, RAB31, FADS1, GPR174, SKAP1, RIMKLB, BACH2, LDLR, GNG5B, CDC25A, PTGS2, BCL6, SUCNR1, CDC20, SCAI, SCML1, STIL, CLPP, ACSS2, SKP1, HPGDS, H3C8, HMMR, SYTL4, OR2L2, PRR11, MYB, H4C5, NCOA7, CRPPA, SIDT1, HSPA12A, LPXN, ZBTB8A, FBN1, PRKCQ, CDK1, ST8SIA6, MTFP1, BAX, ORC6, ARHGAP11B, IFI6, HBP1, SRR, SDF2L1, STARD4, MRPS34, P2RY13, CTSG, HFM1, ECH1, ATOSA, ARRDC5, H2AC11, ANK1, CD96, DDB2, PPIF, BLNK, CD86, SORT1, VWDE, GPR183, ACSL1, UBE2C, GLS, BTBD8, CHRM3, BST1, TICRR, ESCO2, ZNF708, HCK, SERPINI2, ZNF711, CEP70, CENPA, LRBA, GDPD1, CARHSP1, ANPEP, SQLE, PTGFRN, CCDC171, DEPDC1, ERMP1, RAP1B, IL33R, KIF18B, CRHBP
Column: 13287_2024_3895_MOESM3_ESM.xlsx-Table_S1_D7_SR1_vs_D0-Unnamed_6

Genes (634): KDM5B, TNKS, CD96, ANGPT1, FAM111B, PRDX2, EREG, PCMTD1, UBE2T, GOLGA8J, PLK2, CORO1A, ALOX5AP, SCARB1, PAIP2B, PRKCD, CEP55, TUBB1, NBEA, CCDC175, DPP4, RIGI, GABARAPL1, NCR3LG1, PRTG, CTSD, THAP4, JMY, VCAN, DNAJC6, KLHDC1, RTKN2, AKT3, GIMAP7, H3C13, ATP2C1, TCP11L2, CYLD, SEC61B, CENPA, SLC26A6, RGS1, EFCAB13, RPL39L, CDC20, PBX1, SELL, LGALS1, DBI, MN1, SHCBP1, HERC1, CLDN10, PKD2, RBP4, IL21R, ARRDC5, TMEM160, HOOK1, MEIS1, MRC1, HIGD2A, IL1B, ZBTB20, SMARCA2, SLC38A5, CCNB1, SLC10A5, MTCH2, H2AC15, ZNF493, CNRIP1, TST, STK38, ZNF521, CCNB2, CENPW, SPC25, HGF, ESCO2, ZNF763, H3C8, GXYLT2, DTL, CDCA8, C19orf53, CTSO, MAD2L1, STAB1, STARD4, HCK, ZNF711, ABHD17C, PSAT1, MCM8, KPNA2, HJURP, HIVEP2, MYDGF, MYCT1, SPNS3, GPCPD1, NOTCH2, KIF2C, SKA3, HMGCS1, MYH10, SERPINI2, LGMN, SQLE, GINS2, NDC80, LDLR, CAMK1D, S100B, RNASE6, CCNE1, PSMB3, BIRC5, MMAB, PRTN3, NPIPB11, GPR171, MPP7, CCDC171, SPTA1, CTSG, ABI3, RRM2, ASAP2, PLK1, SKP1, PLOD1, HSPA4L, CILK1, MPEG1, TC2N, HTR1F, FANCD2, NUSAP1, RGS2, H2BC11, SESN3, DDB2, TEC, SLC25A27, KIF18A, PDGFD, COPE, TLCD5, SGO1, KIF20B, PRKG2, APOO, CCNF, P2RY14, NETO2, IFI30, ME1, OR2L2, CKAP2L, ACLY, GIMAP4, RPS6KA4, H3C10, ZNF296, MTURN, SPTLC2, OST4, ASGR2, CDCA3, MYB, DDIT3, CLC, TIFAB, ZWINT, ABCB1, TOMM40, TRANK1, CD300A, ANGPT2, NCAPG2, CCNL1, ITPKB, INCENP, H2AC11, PCLAF, LPXN, RAD51AP1, FAM120A, NEK2, DUSP19, CD180, RAD54L, ZNF385A, DCXR, TMEM97, FASN, NRSN2, NDUFB11, GATA2, PRR11, MGST1, XAF1, MYCN, GATA1, PXK, CENPF, RPL29, TBC1D32, NUF2, SCAI, H2BC17, SLC7A5, PLXDC2, PRDX5, E2F7, DUSP3, MLLT3, ZNF836, CA5B, NOP10, H3C2, IRF8, MRPS34, NKG7, RNASE3, KIF23, TSPAN2, SLCO4C1, ADPRM, ACP3, ZXDA, RNF26, CACNB2, ITGAL, GPR65, NAPA, TAS2R19, SUCNR1, HLF, H2AX, HES1, DEPDC1B, AACS, UBE2C, PKM, CST7, JCHAIN, CP, ALG3, TOM1L1, SMAGP, TPX2, GGT5, RGL1, ZNF462, SERPINI1, NFKBIA, TIMP1, PRAMEF10, SOX4, HBP1, PPBP, NCAPG, H2BC14, AURKB, OR2L5, MSMO1, FCER1G, PTPRD, TXK, TUBB4B, RHOB, SPAG5, GPT2, H4C4, ITGA6, PLAG1, MASTL, CAVIN2, KIT, H4C13, PEA15, CRHBP, PARPBP, H4C5, SKIL, NKAIN2, ALOX12, PLK4, ANLN, ARRDC3, DCTPP1, PLD3, H1-5, PLCB4, KIF14, NBPF1, TROAP, LPAR3, AASS, NPDC1, TYROBP, H2BC21, GBP2, PDZD8, ACTMAP, YTHDC1, WDR76, KRABD2, FLT3, FGD5, DIAPH3, EMP1, KLF12, MECOM, RCBTB2, ZBTB8A, CRPPA, TRIP13, DEPTOR, GPR174, EIF4A2, POLQ, ERG28, TSPYL2, IL13RA1, WASF1, EPB41L3, PBXIP1, GINS1, MOB3A, CDKN3, IQGAP3, TNF, CYP1B1, BTG2, QPRT, CALCRL, GDPD1, PPIB, ANAPC15, MED12L, ABCA13, CEP126, JUN, ZNF554, ECH1, HEATR5B, MYBL2, SOD2, CDT1, ATP6V1F, TNFSF4, FCGR1A, PIP5K1B, GUCY1B1, CENPI, IVNS1ABP, CDK17, H4C1, SLC40A1, ZNF69, POLR2J, KIF18B, ZNF852, CENPN, IRF1, BIRC3, SORT1, TLR3, ORC6, IFI44, RNASE2, WSB2, NTAN1, MCL1, KIFC1, CCNA2, ZBTB16, ETHE1, H3C7, SLC30A1, NFKBIZ, SPC24, NAIP, MMP2, IKZF2, TTK, HPGDS, IGFBP7, ALDOC, INPP4B, SRR, RIMKLB, GNG5B, CD38, ZNF397, DEPDC1, DSTYK, PLP2, H3C1, OTUD1, NDUFA2, BNIP3, CITED4, PREX2, KNSTRN, SCD, CXCR3, CD24, TK1, CARHSP1, RIPOR2, BACH2, CALCOCO2, OR2AK2, CSF1R, SCAMP5, ATP5F1D, LSM3, HMMR, MKI67, DHCR7, MPO, ZKSCAN1, ROMO1, CENPE, ANKRD28, H2BC5, VWDE, SLC16A3, EBP, ABO, KLHL24, SIDT1, CLEC10A, H2AC14, KCNA3, PRC1, MS4A2, TIAM2, MMRN1, ADGRG3, CNST, MS4A4E, SKA1, TXN2, OR2L8, UTRN, ANK1, ZNF154, POMP, H2AC21, DHCR24, ABTB3, SLC35A4, ZNF594, TP53INP1, SLC1A4, ZFP3, SCN3A, DDX60, TMOD2, ARHGAP11A, KIF20A, KNL1, RUNX3, PLEKHG1, PTP4A3, H2AC16, YIF1B, DNTT, TOP2A, CDCA2, MVD, NEIL3, ITGA9, MYO1B, H3C11, CDC45, PRKACB, BLNK, GFI1, FBN1, AURKA, ESPL1, ASPM, EFHC2, KIF15, SLC1A5, SLC29A1, RAPGEF2, ATF3, LSS, KMT2A, MELK, ZBED6, FOS, ATP6V0B, EXO1, KLF2, EGR1, DUSP1, CLSPN, TFPI, SLC25A1, PLD4, STIL, ASF1B, ATOSA, GRN, SLC7A11, FOXM1, GPR183, ACSS2, ZNF280D, REEP6, NCF4, PLXNC1, H4C2, HASPIN, DPPA4, ZNF439, UQCR10, OIP5, EPSTI1, ECT2, H2BC15, H4C8, MAN2B1, SERPINF1, GPI, ANPEP, CPA3, H2AC6, CYP2S1, TET1, NCAPH, OTULINL, ATP5MC1, CEACAM4, MND1, MBOAT2, ELOVL7, ADGRG6, PRKAR2B, SRM, MS4A6A, H4C3, ZDHHC12, KIF4A, ANKRD50, PRKCQ, DYNLT5, BUB1, CD86, CD69, GBP4, NCOA7, GUCY1A1, NR1D2, ETS1, CDC25B, HMGCR, MACF1, SLC25A19, FADS1, SLC15A2, ST8SIA6, COX8A, DPP3, NPR3, PTGS2, RAD51, HCST, SIGMAR1, SH3BGRL2, NRIP1, TESC, LY86, ORC1, CDK6, CHMP1B, SLC2A1, H2BC9, MTFR2, TARBP1, SULT1C4, ENTREP3, MBNL2, GALNT3, PPIF, CYSLTR2, BCL2L12, COMMD4, CACHD1, ARHGAP11B, DACH1, AHNAK, WDR49, CDC25C, NSMF, TICRR, TYMS, SLC25A10, KIF11, FDPS, EME1, SDF2L1, DLGAP5, SERINC5, E2F8, RIPOR3, HSBP1L1, MRPL34, CDC6, TMEM109, ACAT2, GTSE1, FANCI, CDK1, INSIG1, OSTF1, RAB31, KLF6, EDA2R, FAM117A, CIP2A, SAMHD1, MCM10, FOSB, SPDYA
Column: 13287_2024_3895_MOESM4_ESM.xlsx-Table_S4_D7_VC_vs_D0-Unnamed_6

Paper: PMC11416017
